Paper: PMC10183362
Gene lists read by software from the paper's tables and supplementary files (Rummagene). Names were converted to human gene symbols, whatever the organism studied; row order is not kept.

Column: supplementary_table_1_ioad021.docx-0-Marker
Caption: the manufacturer’s instructions, washed into PBS, then resuspended in the antibody cocktail as per **Supplementary Table 1**  Click here for additional data file
Genes (9): CD44 SELL IL10 IL17A CD69 ITGAE FOXP3 IL13 CD4
